Gene lists read by software from the paper's tables and supplementary files (Rummagene). Names were converted to human gene symbols, whatever the organism studied; row order is not kept.

Genes (5): CALU, CDH23, GAPDH, GRM8, MMP14
Column: 13238_2017_397_MOESM4_ESM.xls-Sheet1-Supplementary_table_S3_primer_list
Caption: Supplementary material 4 (XLS 24 kb)

Paper: PMC5413600
